Paper: PMC10302540 (part 17 of 19)
Gene lists read by software from the paper's tables and supplementary files (Rummagene). Names were converted to human gene symbols, whatever the organism studied; row order is not kept.

Column: mmc3.xlsx-G1_Negative-Names_of_the_transcripts_with_Gi1_-0_01
Caption: Table S3
Genes (1781): AARD, ABCC9, ABCD2, ABI3, ABI3BP, ABLIM2, ACAP1, ACKR1, ACOX2, ACTA2, ACTC1, ACTG2, ACTN1, ACTN2, ACY3, ADA, ADAM12, ADAM19, ADAM23, ADAM33, ADAMDEC1, ADAMTS10, ADAMTS12, ADAMTS14, ADAMTS15, ADAMTS16, ADAMTS2, ADAMTS3, ADAMTS4, ADAMTS6, ADAMTSL1, ADAMTSL3, ADAMTSL4, ADAP2, ADARB1, ADCY5, ADCY7, ADCY9, ADCYAP1, ADD2, ADGRA2, ADGRD1, ADGRE1, ADGRE2, ADGRG3, ADGRG5, ADH1B, ADORA1, ADORA3, ADRA1D, ADRB3, ADTRP, AEBP1, AFF3, AGTR1, AHNAK2, AIF1, AIM2, AKAP12, AKAP6, AKT3, ALDH1A1, ALDH1L2, ALDH2, ALOX5AP, ALPK2, AMPH, AMZ1, ANGPT1, ANGPTL1, ANGPTL2, ANK2, ANKH, ANKRD1, ANKRD29, ANKRD44, ANKS1B, ANOS1, ANPEP, ANTXR1, ANTXR2, ANXA1, ANXA3, ANXA5, ANXA6, AOAH, AOC3, AOX1, AP1S2, APBB1, APBB1IP, APCDD1L, APLNR, APLP1, APOC2, APOE, AQP9, AREG, ARHGAP15, ARHGAP20, ARHGAP22, ARHGAP24, ARHGAP31, ARHGAP9, ARHGEF4, ARL4C, ARSI, ARSJ, ASB2, ASGR2, ASIC1, ASPN, ATP10A, ATP1A2, ATP6V0D2, ATP8B2, ATP8B4, AXL, B4GALNT1, BACH2, BAG2, BATF2, BATF3, BCAT1, BCHE, BCL2A1, BDKRB1, BDKRB2, BDNF, BEND6, BEST1, BGN, BICC1, BIN1, BIN2, BIRC3, BIRC7, BLK, BMAL2, BMP1, BMPER, BMPR1B, BNC1, BNC2, BOC, BTK, BTLA, C11orf21, C16orf54, C1QA, C1QB, C1QC, C1QTNF1, C1QTNF2, C1R, C1S, C1orf162, C1orf54, C2, C3, C3AR1, C4A, C5AR1, C5AR2, C5orf46, C5orf58, C7, CACNA2D1, CADM3, CALB2, CALD1, CALHM5, CALHM6, CALML5, CAMK2A, CAMK4, CAP2, CARD16, CASP1, CASP5, CASQ2, CASS4, CAV1, CAV2, CAVIN1, CAVIN2, CAVIN3, CCBE1, CCDC110, CCDC141, CCDC170, CCDC8, CCDC80, CCDC88A, CCIN, CCL11, CCL13, CCL14, CCL18, CCL19, CCL2, CCL20, CCL21, CCL23, CCL26, CCL3, CCL3L1, CCL4, CCL4L2, CCL5, CCL7, CCL8, CCN1, CCN2, CCN4, CCN5, CCNA1, CCND2, CCR1, CCR2, CCR4, CCR5, CCR8, CD109, CD14, CD163, CD163L1, CD177, CD180, CD19, CD1C, CD1D, CD2, CD200, CD200R1, CD209, CD22, CD226, CD244, CD247, CD248, CD27, CD274, CD28, CD300A, CD300C, CD300LB, CD300LF, CD33, CD36, CD37, CD38, CD3D, CD3E, CD3G, CD4, CD40LG, CD44, CD48, CD5, CD52, CD53, CD6, CD68, CD69, CD7, CD70, CD72, CD74, CD79A, CD79B, CD80, CD82, CD84, CD86, CD8A, CD8B, CDA, CDCA7L, CDH11, CDH2, CDK14, CDK6, CDO1, CDON, CDSN, CDX1, CEACAM21, CEACAM3, CEACAM4, CEBPE, CELF2, CEP112, CERCAM, CERK, CERKL, CES1, CFB, CFI, CFL2, CFP, CH25H, CHI3L1, CHI3L2, CHIT1, CHN1, CHRD, CHRDL1, CHRDL2, CHST1, CHST11, CHST13, CHST15, CHST3, CHSY3, CIDEC, CIITA, CILP, CLCF1, CLEC10A, CLEC11A, CLEC2B, CLEC4A, CLEC4D, CLEC4E, CLEC4G, CLEC5A, CLEC7A, CLIC4, CLIC5, CLIP3, CLMP, CLSTN2, CMKLR1, CMKLR2, CNN1, CNRIP1, CNTLN, CNTN1, CNTNAP2, CNTNAP3, COL10A1, COL11A1, COL12A1, COL13A1, COL14A1, COL15A1, COL16A1, COL18A1, COL19A1, COL1A1, COL1A2, COL23A1, COL3A1, COL5A1, COL5A2, COL5A3, COL6A1, COL6A2, COL6A3, COL6A6, COL8A1, COL8A2, COLEC12, COMP, COPZ2, CORO1A, CORO1C, CORO6, COX7A1, CPA3, CPA4, CPEB1, CPED1, CPNE8, CPVL, CPXM1, CPXM2, CR1, CR2, CREB3L1, CREB5, CRISPLD1, CRISPLD2, CRLF1, CRTAM, CRYAB, CRYBB1, CSDC2, CSF1, CSF1R, CSF2, CSF2RA, CSF2RB, CSF3, CSF3R, CSMD2, CSPG4, CST7, CTHRC1, CTLA4, CTSB, CTSG, CTSK, CTSL, CXCL1, CXCL10, CXCL11, CXCL12, CXCL13, CXCL2, CXCL3, CXCL5, CXCL6, CXCL8, CXCL9, CXCR1, CXCR3, CXCR4, CXCR5, CXCR6, CYBB, CYBRD1, CYP1B1, CYP21A2, CYP26B1, CYP27A1, CYP7B1, CYRIA, CYS1, CYSLTR2, CYTH4, CYTIP, CYTL1, DAAM2, DACT1, DACT3, DCANP1, DCBLD2, DCHS2, DCLK1, DCN, DCSTAMP, DDIT4L, DDR2, DEGS1, DENND5B, DEPDC7, DES, DGKB, DHRS9, DIO2, DIO3, DIPK1A, DIRAS1, DIRAS3, DIXDC1, DKK2, DKK3, DMD, DNAJB5, DNAJC12, DNAJC5B, DNAJC6, DNASE1L3, DOCK10, DOCK11, DOCK2, DOK2, DOK5, DOK6, DPEP1, DPF3, DPP4, DPT, DPYD, DPYSL2, DPYSL3, DSC2, DSC3, DSE, DSG3, DTNA, DTX1, DUSP1, DYSF, EBF1, EBI3, ECHDC3, ECM1, ECM2, ECRG4, EDIL3, EDNRA, EFEMP1, EGR1, EGR2, EGR3, EHD2, EID3, EIF5A2, ELFN2, ELMO1, ELN, ELOVL2, ELOVL4, EMILIN1, EMILIN2, EMP1, EMP3, ENPP1, EOMES, EPB41L2, EPB41L3, EPDR1, EPHA3, EPHB1, EPSTI1, EREG, ERMN, ESPNL, ETV1, EVA1A, EVA1C, EVC, EVC2, EVI2A, EVI2B, EYA1, EYA4, F13A1, F2R, F2RL2, F3, FAIM2, FAM110B, FAM124A, FAM167A, FAM180A, FAM20A, FAM20C, FAM43A, FAM78A, FAP, FAS, FASLG, FAT4, FAXC, FBLN2, FBLN5, FBLN7, FBN1, FBN2, FBXL7, FBXO17, FBXO32, FCAR, FCER1G, FCER2, FCGR1A, FCGR2A, FCGR2B, FCGR2C, FCGR3A, FCGR3B, FCN1, FCRL2, FCRL3, FCRL5, FCRL6, FERMT2, FERMT3, FFAR3, FGF1, FGF14, FGF2, FGF5, FGF7, FGFBP1, FGFBP2, FGFR1, FGL2, FHL1, FIBIN, FILIP1, FILIP1L, FKBP10, FKBP5, FLG, FLI1, FLNA, FLNC, FLRT2, FLT3, FMN1, FMNL1, FMNL2, FMO1, FMO2, FMOD, FN1, FNDC1, FOLR2, FOXC2, FOXD1, FOXP2, FOXP3, FPR1, FPR2, FPR3, FSD1L, FSTL1, FSTL3, FUT7, FXYD1, FXYD2, FXYD6, FYB1, FYN, G0S2, GAB3, GABRP, GAL, GALNT10, GALNT15, GALNT17, GAP43, GAPT, GAS1, GAS6, GAS7, GATA5, GATA6, GBP1, GBP5, GCNT1, GDF5, GEM, GFI1, GFOD1, GFPT2, GFRA2, GGT5, GGTA1, GHR, GIMAP1, GIMAP4, GIMAP5, GIMAP7, GJA5, GLI1, GLI2, GLIPR1, GLIPR2, GLIS1, GLIS2, GLIS3, GLT1D1, GLT8D2, GNAL, GNAO1, GNB4, GNG2, GNG4, GNGT2, GNLY, GPBAR1, GPC6, GPM6A, GPM6B, GPNMB, GPR132, GPR141, GPR156, GPR171, GPR174, GPR176, GPR183, GPR34, GPR37, GPR55, GPR65, GPR68, GPR82, GPR84, GPRIN3, GPX3, GPX8, GRAMD1B, GRAP2, GREM1, GRIA3, GRIP2, GRK5, GSDMC, GSTM5, GTSF1, GUCA1A, GUCY1A1, GULP1, GXYLT2, GYPC, GZMA, GZMB, GZMH, GZMK, GZMM, HACD1, HACD4, HAND2, HAPLN3, HAS1, HAS2, HAVCR2, HCK, HCST, HDAC9, HDC, HECW1, HEG1, HEPH, HEPHL1, HERC5, HES2, HGF, HHIPL1, HIC1, HIF3A, HK3, HLA-DMB, HLA-DOA, HLA-DOB, HLA-DPA1, HLA-DPB1, HLA-DQA1, HLA-DQA2, HLA-DQB1, HLA-DQB2, HLA-DRA, HLA-DRB1, HLA-DRB5, HLA-F, HLF, HMCN1, HMGA2, HOXD11, HOXD13, HP, HPGDS, HPSE, HPSE2, HRH2, HS3ST2, HS3ST3A1, HS3ST3B1, HSD11B1, HSD17B6, HSPA12A, HSPA12B, HSPB2, HSPB6, HSPB7, HTR1D, HTRA1, HTRA3, HYCC1, ICAM1, ICAM4, ICOS, IDO1, IFFO1, IFI16, IFI27, IFI30, IFI44, IFI44L, IFI6, IFIH1, IFIT1, IFIT2, IFIT3, IFITM1, IFITM2, IFITM3, IFNG, IGDCC4, IGF1, IGF2BP1, IGF2BP2, IGF2BP3, IGFBP5, IGFBP6, IGFL2, IGSF10, IGSF21, IGSF6, IKZF1, IL10, IL10RA, IL11, IL12RB1, IL12RB2, IL13RA2, IL15, IL15RA, IL16, IL18RAP, IL1R2, IL20RB, IL21R, IL22RA2, IL24, IL27, IL27RA, IL2RA, IL2RB, IL2RG, IL31RA, IL32, IL33, IL33R, IL4I1, IL6, IL6ST, IL7R, INHBA, INSYN1, IQGAP2, IRAG1, IRAK3, IRF4, IRF8, ISG20, ISLR, ISLR2, ITGA1, ITGA11, ITGA4, ITGA5, ITGA7, ITGA9, ITGAL, ITGAM, ITGAX, ITGB2, ITGB3, ITGBL1, ITK, ITM2A, ITPRIP, ITPRIPL1, JAKMIP1, JAM2, JAM3, JAML, JAZF1, JCAD, JCHAIN, JPH2, KANK4, KATNAL1, KCNA3, KCNA6, KCNAB2, KCNE4, KCNIP3, KCNJ12, KCNJ5, KCNJ8, KCNK13, KCNK2, KCNK3, KCNMA1, KCNMB1, KCNN3, KCNQ5, KCNT2, KCTD12, KHDC1, KIAA1614, KIAA1755, KIF17, KIF19, KIF26A, KIR2DL4, KIRREL1, KITLG, KLF12, KLF9, KLHDC7B, KLHL13, KLHL38, KLHL4, KLHL5, KLHL6, KLK10, KLK6, KLRB1, KLRC1, KLRC2, KLRD1, KLRK1, KRT1, KRT14, KRT16, KRT5, KRT6A, KRT6B, KRT6C, KRT81, L1CAM, L3MBTL4, LAG3, LAIR1, LAIR2, LAMA1, LAMA2, LAMA3, LAMA4, LAMP5, LAPTM5, LAT2, LAX1, LAYN, LBP, LCK, LCN10, LCP1, LCP2, LEFTY2, LGALS1, LGALS12, LGALS2, LGALS7, LGALS7B, LGI2, LHFPL6, LIFR, LILRA1, LILRA2, LILRA3, LILRA4, LILRA5, LILRA6, LILRB1, LILRB2, LILRB3, LILRB4, LILRB5, LIMS2, LIMS3, LIX1L, LMCD1, LMOD1, LOX, LOXL2, LOXL3, LPL, LRCH2, LRFN5, LRIG1, LRRC15, LRRC17, LRRC2, LRRC25, LRRC32, LRRK2, LRRN2, LSP1, LST1, LTA, LTB, LTBP2, LTF, LUM, LY6H, LY86, LY9, LY96, LYVE1, LYZ, MAF, MAFB, MAMDC2, MAMLD1, MAOB, MAP1A, MAP1B, MAP2, MAP3K20, MAP4K1, MAP7D3, MARCO, MARVELD1, MATK, MCEMP1, MCHR1, MCOLN2, MCOLN3, MCTP1, MCUB, MDGA1, ME1, MEDAG, MEF2C, MEFV, MEI1, MELTF, MEOX1, MEOX2, MFAP4, MFAP5, MFGE8, MFNG, MGP, MIA, MILR1, MITF, MKX, MMD, MMP11, MMP12, MMP16, MMP17, MMP2, MMP23B, MMP25, MMP3, MMP7, MMP9, MMRN1, MN1, MNDA, MOB3B, MOXD1, MPEG1, MPP1, MRAS, MRC1, MRC2, MRGPRF, MRO, MS4A1, MS4A4A, MS4A6A, MS4A7, MSC, MSLN, MSN, MSR1, MSRB3, MT1A, MT1E, MT1G, MT1H, MT1M, MT1X, MT2A, MTCL3, MUC16, MXRA5, MXRA8, MYADM, MYC, MYH11, MYL9, MYLK, MYO16, MYO1F, MYO1G, MYO5A, MYO7A, MYO7B, MYOCD, NAALADL1, NACAD, NAP1L3, NAV3, NCAM1, NCAM2, NCF1, NCF2, NCKAP1L, NCR3, NECAB1, NEFH, NEGR1, NEK6, NELL2, NEURL1, NEXN, NFAM1, NFATC1, NFE2, NFIX, NGF, NGFR, NIBAN1, NID1, NID2, NINJ2, NKG7, NLRC3, NLRC4, NLRC5, NLRP3, NMT2, NMUR1, NNMT, NOD2, NOX4, NPR1, NPR3, NR3C1, NR4A3, NRCAM, NRG1, NRP1, NRP2, NRROS, NRXN2, NT5E, NT5M, NTM, NTN1, NTNG1, NTNG2, NTRK1, NTRK2, NUAK2, NUDT10, NUDT11, NUPR1, NXN, NXPH3, OAT, ODAD2, OGFRL1, OGN, OLFM1, OLFM4, OLFML1, OLFML2A, OLFML2B, OLFML3, OLR1, OMD, OSBPL6, OSCAR, OSM, OSMR, OSR2, OXCT1, P2RX1, P2RX7, P2RY10, P2RY12, P2RY13, P2RY14, P2RY6, P2RY8, P4HA3, PABPC4L, PADI2, PALD1, PALLD, PALM2AKAP2, PAM, PAPPA, PAPSS2, PARP15, PARVB, PARVG, PAX5, PCBP3, PCDH10, PCDH7, PCDH9, PCDHGA12, PCDHGA9, PCDHGB7, PCOLCE, PCOLCE2, PCP4, PCSK1, PCSK5, PCSK9, PDCD1, PDCD1LG2, PDE1A, PDE3A, PDE4B, PDGFC, PDGFRA, PDGFRB, PDGFRL, PDLIM2, PDLIM3, PDLIM4, PDLIM7, PDPN, PDZK1IP1, PDZRN3, PDZRN4, PEAK3, PGM5, PGR, PHF19, PHYHIP, PI15, PI16, PI3, PID1, PIK3AP1, PIK3CD, PIK3CG, PIK3R5, PIK3R6, PILRA, PIPOX, PKDCC, PLA2G2D, PLA2G4C, PLA2G5, PLA2G7, PLAAT4, PLAAT5, PLAC8, PLAC9, PLAU, PLAUR, PLCB2, PLCL1, PLCL2, PLD4, PLEK, PLEKHA4, PLEKHO1, PLN, PLP1, PLPP4, PLPP7, PLSCR4, PLXDC1, PLXDC2, PLXNA4, PLXNC1, PMEPA1, PMP22, PNMA1, PNMA2, PNMA6A, PNMA8A, PNMA8B, PNOC, PODN, PODNL1, POMC, POPDC1, POPDC2, POPDC3, POSTN, POU2AF1, POU2F2, PPARGC1A, PPEF1, PPFIA2, PPM1J, PPP1R14C, PPP1R16B, PPP1R18, PPP2R2C, PPP4R4, PRAM1, PRDM1, PRDM8, PRELID3A, PRELP, PRF1, PRICKLE1, PRKCB, PRKCQ, PRKG1, PRND, PRNP, PROS1, PRPH, PRR16, PRR5L, PRRX1, PRRX2, PRSS21, PRSS35, PRTFDC1, PRUNE2, PRXL2C, PSD, PSMB9, PSTPIP1, PTCHD4, PTGDR, PTGDS, PTGER2, PTGER3, PTGFR, PTGIR, PTGIS, PTGS1, PTHLH, PTPN22, PTPN7, PTPRC, PTPRCAP, PTPRD, PTPRJ, PTPRN, PTPRO, PTPRZ1, PTX3, PXDN, PYGM, PYGO1, PYHIN1, RAB23, RAB31, RAB33A, RAB37, RAB3IL1, RADIL, RAMP1, RANBP3L, RARRES2, RASA3, RASAL3, RASGEF1B, RASGRF2, RASGRP1, RASGRP2, RASGRP4, RASL12, RASSF4, RASSF8, RASSF9, RBFOX3, RBM24, RBMS3, RBP1, RBPMS2, RCN3, RCSD1, RECK, REEP1, REEP2, RELN, REM1, RENBP, RFLNA, RFLNB, RFTN1, RFX8, RGMA, RGS1, RGS13, RGS18, RGS2, RGS20, RGS4, RGS9, RHOF, RHOH, RIMBP2, RIPOR2, RNASE1, RNASE2, RNASE6, RNF150, RNF175, RNF217, ROR1, ROR2, RPL39L, RRAD, RSAD2, RSPO3, RTN1, RUBCNL, RUNX1T1, RUNX3, RUSC2, RYR1, RYR2, S100A10, S100A7, S100A8, S100A9, S100B, S1PR3, SAA1, SAA2, SACS, SAMD3, SAMD4A, SAMD9L, SAMHD1, SAMSN1, SARDH, SASH3, SBSN, SCARA3, SCARA5, SCARF2, SCD5, SCEL, SCG2, SCIMP, SCML2, SCML4, SCN1B, SCN2B, SCN3B, SDC2, SDS, SECTM1, SELE, SELENOM, SELPLG, SEMA3A, SERPINA1, SERPINA3, SERPINA5, SERPINB1, SERPINB13, SERPINB2, SERPINB3, SERPINB4, SERPINB7, SERPINB9, SERPINE1, SERPINE2, SERPINF1, SERPING1, SETBP1, SFMBT2, SFRP1, SFRP2, SFRP4, SGCA, SGCB, SGCD, SGCE, SGIP1, SGMS2, SGTB, SH2B3, SH2D1A, SH2D5, SH3RF3, SHISA3, SHISAL1, SHOX2, SIGLEC1, SIGLEC10, SIGLEC11, SIGLEC12, SIGLEC14, SIGLEC7, SIGLEC8, SIGLEC9, SIRPA, SIRPB1, SIRPB2, SIRPG, SIT1, SLA, SLA2, SLAMF1, SLAMF6, SLAMF7, SLAMF8, SLC10A6, SLC11A1, SLC15A3, SLC16A1, SLC16A2, SLC17A9, SLC19A3, SLC22A3, SLC24A3, SLC24A4, SLC2A14, SLC2A3, SLC2A4, SLC2A5, SLC30A4, SLC35G2, SLC38A5, SLC39A14, SLC41A2, SLC43A3, SLC47A1, SLC47A2, SLC6A17, SLC6A9, SLC7A7, SLC8A1, SLC9B2, SLCO2B1, SLFN11, SLFN12L, SLIT2, SMIM3, SMOC1, SMOC2, SNAI1, SNAI2, SNAP25, SNCA, SNX20, SOCS1, SOCS3, SOD2, SOD3, SORBS1, SORCS2, SOX10, SOX7, SOX9, SP140, SP5, SPARC, SPARCL1, SPECC1, SPEG, SPHK1, SPI1, SPIB, SPN, SPOCK1, SPON1, SPON2, SPP1, SPRR2A, SPRR2D, SPSB4, SRGN, SRPX, SRSF12, SSC5D, SSTR2, ST3GAL6, ST6GAL1, ST6GALNAC5, ST8SIA1, ST8SIA4, STAB1, STAC, STAP1, STARD13, STARD8, STAT1, STAT4, STEAP4, STING1, STK32B, STMN3, STOM, STON1, STUM, STX11, STX1B, STX2, STXBP1, STXBP6, SUCNR1, SUGCT, SULF1, SULF2, SUSD3, SUSD5, SV2B, SVEP1, SYDE1, SYNDIG1, SYNE3, SYNM, SYNPO, SYNPO2, SYPL2, SYT11, SYT12, TAGAP, TAGLN, TAP1, TARP, TASL, TBC1D10C, TBX18, TBX21, TBX4, TBXAS1, TCEAL2, TCEAL7, TCF4, TCF7L1, TCHH, TCL1A, TCP11L1, TDO2, TEAD4, TENM2, TENT5B, TESPA1, TFEC, TFPI2, TGFB1I1, TGFB2, TGFB3, TGFBI, TGM1, TGM2, THBS1, THBS2, THBS4, THEMIS, THEMIS2, THY1, TIFAB, TIGIT, TIMP2, TIPE2, TIPE3, TLL1, TLR1, TLR10, TLR2, TLR6, TLR7, TLR8, TM4SF1, TM4SF19, TM6SF2, TMCC3, TMEM100, TMEM106A, TMEM108, TMEM119, TMEM130, TMEM131L, TMEM150B, TMEM158, TMEM169, TMEM176A, TMEM176B, TMEM200A, TMEM200B, TMEM255A, TMEM26, TMEM273, TMEM45A, TMEM52B, TMEM59L, TMEM71, TNC, TNF, TNFAIP3, TNFAIP6, TNFRSF11B, TNFRSF13B, TNFRSF17, TNFRSF18, TNFRSF19, TNFRSF1B, TNFRSF4, TNFRSF6B, TNFRSF8, TNFRSF9, TNFSF12-TNFSF13, TNFSF13B, TNFSF14, TNFSF4, TNFSF8, TNFSF9, TNIP3, TNN, TNS1, TNXB, TOGARAM2, TOX, TOX2, TPM1, TPM2, TPSAB1, TPSB2, TPSD1, TRABD2A, TRAF3IP3, TRAT1, TREM1, TREM2, TREML2, TRIL, TRIM22, TRIM36, TRIM47, TRPC3, TRPS1, TRPV2, TSHZ3, TSPAN11, TSPAN18, TSPAN2, TSPAN32, TSPAN4, TTYH2, TUBA1A, TUBB2A, TUBB2B, TUBB6, TWIST1, TWIST2, TXLNB, TYMP, TYROBP, TYRP1, UBASH3A, UBD, UBE2E2, UBE2QL1, UCHL1, UGT8, UNC5A, UNC5C, VASN, VAT1L, VAV1, VCAM1, VCAN, VEGFC, VENTX, VEPH1, VIM, VMO1, VNN1, VNN2, VSIG4, VSNL1, VSTM2L, VSTM4, VTN, WARS1, WAS, WDFY4, WIPF1, WNT11, WNT2, WNT5B, WT1, WWTR1, XG, XIRP1, XPNPEP2, ZAP70, ZBED2, ZBP1, ZC3H12D, ZCCHC24, ZDBF2, ZEB1, ZEB2, ZFHX4, ZFPM2, ZIC5, ZMYND15, ZNF385B, ZNF385D, ZNF469, ZNF521, ZNF683, ZNF80, ZNF804A, ZNF831

Column: mmc3.xlsx-G1_Positive-Names_of_the_transcripts_with_Gi1_0_01
Caption: Table S3
Genes (764): AADAT, ABAT, ABCA10, ABCC3, ABO, ACBD7, ACER2, ACOT11, ACOX1, ACOXL, ACP6, ACSBG1, ACSF2, ACSL5, ACSM3, ADAD2, ADAMTS19, ADGRF1, ADGRV1, ADH1C, ADH6, ADIRF, ADRB1, AGR2, AIFM3, AKR1C1, AKR1C2, AKR1C3, ALDH1L1, ALDH3B2, ALDH4A1, ALDH5A1, ALKAL1, ALOX15, ALOX5, AMT, ANKK1, ANO9, ANXA10, ANXA9, AOC2, AP1G2, AP1M2, APOL4, AQP3, ARFGEF3, ARHGAP27, ARHGAP32, ARHGAP8, ARHGEF10L, ARHGEF16, ARHGEF19, ARL14, ARVCF, ASTN2, ATF7IP2, ATOH8, ATP10B, ATP1A4, ATP2C2, ATP8B1, AXDND1, AZGP1, B3GALT5, B3GNT3, BAIAP3, BAMBI, BCAS1, BCAT2, BEND5, BEX2, BHLHE41, BHMT, BICDL2, BMP3, BMP7, BNIPL, BPIFB1, BSPRY, BTBD16, BTG2, C10orf105, C10orf95, C11orf52, C19orf33, C1orf116, C1orf210, C2orf15, C2orf66, C9orf152, CA4, CAB39L, CACNA1D, CACNA1I, CAMK2N1, CAMSAP3, CAPN13, CAPN14, CAPN5, CAPN8, CAPN9, CAPNS2, CAPS, CARD11, CASKIN1, CASQ1, CATSPERB, CBLC, CBY2, CCDC160, CCDC183, CCL15, CCNL2, CCNO, CCSER1, CD24, CDC42BPG, CDC50B, CDH1, CDH23, CDH26, CDK3, CDX2, CEACAM7, CEBPA, CECR2, CEL, CES4A, CFAP144, CFAP44, CFAP53, CGN, CHAD, CHADL, CHMP4C, CHP2, CKMT1A, CKMT1B, CLCA4, CLDN23, CLDN3, CLDN4, CLDN7, CLVS1, CMYA5, CNGA1, CNGB3, CNKSR1, CNTN3, COL9A1, CPAMD8, CRACR2B, CRB3, CRISP3, CROT, CRTAC1, CRYBG2, CTSE, CTSH, CXADR, CXCL17, CYB5A, CYP1A1, CYP24A1, CYP2C18, CYP2C8, CYP2J2, CYP3A5, CYP3A7, CYP4B1, CYP4F11, CYP4F12, CYP4F2, CYP4F22, CYP4F3, CYP4F8, CYP4Z1, DACH2, DAPK1, DEGS2, DENND2D, DGAT2, DHRS13, DHRS2, DIRAS2, DKK4, DLEC1, DLX6, DMBX1, DMRTA2, DNAJA4, DNAJB13, DNASE1L2, DOCK3, DOK7, DQX1, DRD1, DTX4, DUOX1, DUOX2, DUOXA1, DUOXA2, EEF1A2, EHF, ELF3, ELF5, ELMO3, ELOVL6, EML6, EMX2, ENGASE, ENTPD3, EPB41L1, EPCAM, EPHA1, EPHA10, EPHB6, EPHX3, EPN3, EPS8L1, EPS8L3, ERBB2, ERBB3, ERBB4, ERICH5, ERN2, ERP27, ESM1, ESRP1, ESRP2, ESRRG, EVPL, EVPLL, EVX1, FA2H, FAAH, FAAH2, FABP6, FADS6, FAM110C, FAM174B, FAM181B, FAM221A, FAM3B, FAM3D, FAM47E, FBLL1, FBP1, FBXO27, FCRLB, FGFR3, FMO5, FNDC11, FOXA1, FOXH1, FOXJ1, FOXQ1, FREM2, FRY, FSTL4, FUT3, FUT6, FUT9, FXYD3, FXYD4, GABBR2, GAREM1, GAS2, GATA2, GATA3, GCNT4, GCOM1, GDA, GDF15, GDF7, GDPD2, GDPD3, GGT6, GJB1, GJB4, GJB6, GJB7, GLB1L2, GLS2, GOLGA6L10, GOLGA6L9, GOLGA8A, GOLGA8B, GOLT1A, GPC2, GPD1L, GPR15LG, GPR160, GPR78, GPRC5C, GPX2, GRAMD1C, GRB7, GRHL1, GRHL2, GRHL3, GRID2IP, GRM3, GSDMB, GSTA1, GSTM1, GSTM2, GSTM4, HAPLN1, HAS3, HCAR1, HES1, HID1, HMGCS2, HNF1B, HOGA1, HOOK1, HOXB3, HOXB5, HOXB6, HOXB8, HOXC13, HOXD1, HOXD3, HPGD, HS3ST5, HS3ST6, HS6ST2, HS6ST3, HSD17B2, ICA1, ID1, IDH1, IFT140, IGDCC3, IGF2, IGFBP3, IGFL1, IGSF9, IHH, IKZF2, IL20RA, IL9R, ILDR1, INA, INAVA, IRAG2, ISYNA1, ITLN1, IVL, IYD, JMJD7-PLA2G4B, KCNG1, KCNH4, KCNJ15, KCNN4, KCNQ1, KDF1, KIF5C, KIFC2, KISS1, KLF15, KLF5, KLHDC7A, KLHL31, KRT12, KRT13, KRT18, KRT19, KRT20, KRT33A, KRT7, KRT8, KRTAP5-10, KRTAP5-8, KRTAP5-9, KRTCAP3, KSR2, LAD1, LEAP2, LGALS4, LIMCH1, LIPE, LIPH, LLGL2, LNX1, LRATD1, LRFN2, LUZP2, LYPD6, LYPD6B, MAB21L3, MACC1, MAGIX, MAL, MAL2, MAOA, MAP7, MAPK10, MARVELD3, MCF2L, MECOM, MEX3A, MFAP3L, MFSD6L, MMEL1, MNX1, MOGAT2, MPPED2, MPZL2, MSMB, MST1, MSX2, MTUS2, MUC2, MUC20, MYBPC1, MYCL, MYCN, MYH14, MYO5B, MYT1, NAALADL2, NADSYN1, NALF2, NCCRP1, NDRG2, NECTIN4, NEIL1, NHERF4, NHSL3, NIPAL1, NIPAL4, NKPD1, NPAS2, NRG4, NSG1, NSUN6, NSUN7, NYNRIN, OCLN, ONECUT2, OR13A1, OSBP2, OTOF, OVGP1, OVOL1, OVOL2, OXGR1, P4HTM, PABPC1L, PACRG, PACSIN1, PADI3, PALM3, PCP2, PCP4L1, PDE10A, PDE4C, PERM1, PGCKA1, PHLDB3, PIGR, PIGZ, PIK3C2B, PKD1L1, PKHD1, PKIA, PLA2G10, PLA2G2F, PLA2G4F, PLA2G6, PLCD1, PLCD3, PLCE1, PLCH1, PLCH2, PLEKHA6, PLEKHA7, PLEKHG6, PLEKHG7, PLEKHH1, PLEKHN1, PLEKHS1, PLIN5, PLLP, PLPP2, PLS1, PLXNB1, PLXNB3, PM20D1, PNCK, PNMT, PODXL2, POF1B, POU2AF3, POU3F1, POU5F1, POU5F1B, PPARG, PPFIBP2, PPM1H, PPM1N, PPP1R14D, PPP1R1B, PPP1R3C, PPP1R9A, PRAP1, PRICKLE4, PROM2, PRR15, PRR15L, PRR5-ARHGAP8, PRRG2, PRSS16, PRXL2A, PSCA, PSORS1C2, PTCHD1, PTK6, PTPRQ, PTPRR, PTPRU, PVALB, PWWP3B, PYROXD2, RAB11FIP4, RAB15, RAB17, RAB25, RAB26, RADX, RALGAPA2, RALGPS1, RAP1GAP, RAPGEFL1, RAPSN, RASEF, RASSF6, RBBP8NL, REEP6, REG4, REN, RGL3, RGS6, RHBG, RHOU, RHOV, RHPN1, RIMKLA, RIPPLY3, RNF128, RNF183, RNF207, RPS6KA6, S100A5, S100A6, S100P, SACK1C, SACK1F, SAMD10, SAMD12, SAMD13, SAXO5, SBK1, SCCPDH, SCIN, SCN5A, SCNN1B, SCNN1G, SCUBE2, SDC1, SDCBP2, SEMA3F, SEMA4G, SEMA5A, SEMA6A, SERINC2, SFTPA2, SGK2, SH2D4A, SH3TC2, SH3YL1, SHANK2, SHH, SHROOM1, SIDT1, SIGLEC15, SIM2, SLC14A1, SLC15A1, SLC16A5, SLC1A6, SLC23A3, SLC27A2, SLC29A2, SLC29A3, SLC30A2, SLC37A1, SLC38A4, SLC44A3, SLC44A4, SLC44A5, SLC45A3, SLC4A11, SLC52A1, SLC5A7, SLC6A4, SLC6A8, SLC7A4, SLC9A2, SLC9A4, SLITRK6, SMAD6, SNAP91, SNCG, SNX31, SORL1, SOWAHA, SOWAHB, SP6, SPAG17, SPAG4, SPDEF, SPINK1, SPINT1, SPIRE2, SPMIP8, SPOCD1, SPRR1A, SPRR3, SPTBN5, SPTSSB, SRC, SRCIN1, SRMS, SSH3, ST3GAL4, ST3GAL5, STAP2, STK32A, STRC, SULT1A2, SULT1C2, SULT1E1, SUSD4, SV2C, SYNE4, SYT17, SYT8, SYTL1, SYTL5, TAC3, TACSTD2, TBC1D3, TBC1D3B, TBC1D3C, TBC1D3G, TBC1D3H, TBX1, TBX2, TBX3, TBX6, TCN1, TDRD5, TEKT5, TESC, TFF1, TFF2, TFR2, TH, THEM6, THRB, TINCR, TJP3, TLCD1, TLE2, TLE6, TM7SF2, TMC4, TMC7, TMEM125, TMEM139, TMEM154, TMEM163, TMEM178A, TMEM184A, TMEM40, TMEM45B, TMEM74B, TMEM97, TMPRSS2, TMPRSS4, TMT1A, TNFAIP2, TNFRSF21, TNNC1, TNNI2, TNS4, TOB1, TOX3, TP63, TRAK1, TRHDE, TRIM31, TRPM5, TRPV6, TSGA10, TSPAN12, TSPAN6, TSPAN8, TTC23L, TTC39A, TTLL3, TXK, UGT1A1, UGT1A10, UGT1A6, UGT1A8, UGT1A9, UGT2B15, UGT2B7, UPK1A, UPK1B, UPK2, UPK3A, UPK3B, UPK3BL1, VAV3, VGLL1, VILL, VIPR1, VSIG10, VSIG2, VWA5B1, WDR72, WDR97, WFIKKN1, WNT7B, WNT8B, WSCD2, YJEFN3, ZBTB7C, ZBTB8B, ZG16B, ZNF253, ZNF254, ZNF296, ZNF43, ZNF439, ZNF440, ZNF443, ZNF486, ZNF552, ZNF681, ZNF682, ZNF69, ZNF711, ZNF737, ZNF750, ZNF823, ZNF91, ZSCAN16, ZSCAN4

Column: mmc3.xlsx-G2_Negative-Names_of_the_transcripts_with_Gi2_-0_015
Caption: Table S3
Genes (257): A2ML1, ABCA12, ADORA2B, AIM2, AKR1B10, AKR1B15, ANLN, ANXA8, ANXA8L1, ASPM, AURKB, B3GNT4, BARX2, BBOX1, BIRC5, BNC1, C6orf141, CA2, CA9, CALML3, CALML5, CASP14, CCL20, CCNA2, CCNB1, CCNB2, CD109, CDC20, CDCA2, CDCA7, CDCP1, CDH3, CDSN, CEACAM5, CENPA, CEP55, CERS3, CFAP20DC, CFAP251, CKAP2L, CLCA2, CLSPN, COL17A1, COL7A1, CPA4, CRCT1, CSTA, CTSV, CXCL1, CXCL10, CXCL11, CXCL5, CXCL8, DDN, DEPDC1, DLGAP5, DSC2, DSC3, DSG1, DSG3, DSP, DUSP7, E2F7, EREG, ESPN, EXO1, F12, FABP5, FAT2, FGFBP1, FOXD1, FOXE1, FOXM1, FSCN1, GAL, GBP5, GBP6, GJB2, GJB3, GJB5, GJB6, GNLY, GPR87, GSDMC, HEPHL1, HES2, HMGA2, HMMR, HOXD11, HR, HSPA4L, IDO1, IFI27, IGF2BP2, IL12RB2, IL1RAP, IL20RB, IL22RA1, IL36G, IL36RN, IRF6, IRX3, KIF14, KIF18A, KIF18B, KIF20A, KIF2C, KIF4A, KIR2DL4, KLC3, KLHDC7B, KLK10, KLK11, KLK6, KREMEN2, KRT1, KRT14, KRT15, KRT16, KRT17, KRT4, KRT5, KRT6A, KRT6B, KRT6C, KRT78, KRT79, KRT81, KRT9, LAMA3, LAMB3, LAMC2, LEMD1, LGALS7, LGALS7B, LPAR3, LRP8, LY6D, MAGEA6, MCM10, MELK, MELTF, MKI67, MMP1, MMP10, MMP12, MMP13, MT1X, MUC16, MYBL2, MYEOV, NCAPG, NCAPH, NEIL3, NEK2, NMU, NOD2, NUP62CL, NXPH4, ORC1, PBK, PCSK9, PDZK1IP1, PERP, PGLYRP3, PGLYRP4, PI3, PKMYT1, PKP1, PKP3, PLEK2, PLK1, PPP1R14C, PPP4R4, PRR11, PTHLH, PTPRZ1, PTTG1, RAB38, RAET1L, RASAL1, RGS20, RHCG, RNASE7, RRM2, S100A12, S100A14, S100A16, S100A2, S100A7, S100A8, S100A9, SAA1, SAA2, SACK1A, SACK1B, SAMD9, SBSN, SCEL, SDR16C5, SERPINB1, SERPINB13, SERPINB2, SERPINB3, SERPINB4, SERPINB5, SERPINB7, SFN, SH2D5, SH3RF2, SLAMF9, SLC16A1, SLC2A1, SLC38A5, SLC47A2, SLC6A14, SLPI, SOX15, SOX9, SPC25, SPRR1B, SPRR2A, SPRR2D, STRIP2, SULT2B1, SYT12, TCN1, TENM2, TFAP2A, TGM1, TM4SF19, TMEM171, TMEM45A, TMEM63C, TMEM92, TMPRSS13, TNNT1, TNS4, TOP2A, TP63, TPX2, TREM1, TRIM29, TRIM7, TROAP, TTK, TYMP, UBE2C, UCN2, ULBP2, VSNL1, WFDC5, XDH, ZBED2, ZIC2, ZIC5, ZNF114

Column: mmc3.xlsx-G2_Positive-Names_of_the_transcripts_with_Gi2_0_02
Caption: Table S3
Genes (387): AARD, ABCA6, ABCA8, ABCA9, ABI3BP, ACKR1, ACOXL, ACSM3, ACTA2, ACTC1, ACTG2, ADAM33, ADAMTS8, ADAMTSL3, ADCY2, ADCY5, ADCYAP1, ADGRD1, ADH1B, ADH1C, ADRA2A, ADRB3, AFF3, AGT, AGTR1, ALDH1A2, AMOT, ANGPTL1, ANK2, ANO5, AOC3, AOX1, APOD, AQP7, AR, ARHGAP6, ASPA, ATOH8, ATP1A2, ATP1A4, ATP1B2, BAMBI, BCAS1, BEND5, BHMT, BHMT2, BMP3, BMP5, BOC, BTNL9, C16orf89, C1QTNF7, C3orf70, C7, CA4, CACNA1C, CACNA1D, CACNA1H, CACNB2, CACNB4, CADM3, CAPN6, CASQ1, CASQ2, CAVIN2, CCL14, CCL15, CCL19, CCN5, CDH23, CDO1, CFD, CGNL1, CHRDL1, CHRDL2, CILP, CIMAP3, CKMT2, CLDN11, CLEC3B, CLIP3, CNN1, CNTN3, CNTN4, COL14A1, COL19A1, COL4A3, COMP, CPEB1, CPED1, CPXM2, CRTAC1, CRYM, CSDC2, CTSE, CTSG, CTTNBP2, CXCL14, CYP21A2, CYP4B1, CYP4F12, CYP4F8, DACT3, DCLK2, DES, DHRS2, DIO3, DLG2, DNALI1, DOK6, DPT, ECRG4, EFCC1, ELN, EMX2, ENTREP1, ENTREP2, EPHA7, ERICH5, EVX1, F10, FAIM2, FAM107A, FAM149A, FAM3B, FAT3, FBLN1, FCER2, FGF7, FGF9, FHL1, FILIP1, FLNC, FOXF1, FREM1, FREM2, FRY, FRZB, FUT9, FXYD1, FXYD4, FXYD6, GABBR2, GALNT16, GALNT17, GASK1A, GATA5, GCOM1, GFRA1, GFRA3, GNA14, GNAZ, GNG7, GPIHBP1, GPRASP1, GREM2, GRIK3, GSTM5, HAND2, HHIP, HIF3A, HLF, HMGCS2, HNF1B, HPGD, HPSE2, HRC, HS3ST5, HS3ST6, HS6ST3, HSPB6, HSPB7, IGDCC3, IGF1, IGF2, INMT, IRAG1, ITGA7, ITGA8, ITIH5, ITLN1, JAM2, KCNA5, KCNH2, KCNK3, KCNMA1, KCNMB1, KIF5C, KLF15, KLHDC7A, KLHL41, KRT20, KSR2, LCN10, LDB3, LEFTY2, LGALS4, LIMS2, LMO3, LMOD1, LONRF2, LRFN5, LRRC2, LRRN4CL, LTF, MAL, MAN1C1, MAP6, MAPK4, MASP1, MEOX2, MFAP4, MGP, MMRN1, MPPED2, MRGPRF, MS4A1, MTUS2, MYEF2, MYH11, MYL9, MYOC, MYOCD, MYOM1, MYRIP, NAP1L3, NCAM1, NDNF, NEGR1, NHERF4, NOVA1, NPTXR, NR3C2, NRXN2, NRXN3, NTRK3, NXPH3, OGN, OLFM1, OMD, OSR1, P2RX1, PALM, PALM3, PARM1, PCDH10, PCP4, PDE1A, PDE1C, PDE9A, PDK4, PDLIM3, PDZD4, PDZRN3, PDZRN4, PEG3, PGM5, PI16, PKDCC, PKNOX2, PLA1A, PLA2G2A, PLA2G5, PLAAT5, PLAC9, PLCB4, PLCXD3, PLIN1, PLIN4, PLIN5, PLN, PLP1, PM20D1, PODN, POPDC2, PPP1R1A, PPP1R1B, PPP1R3C, PPP1R9A, PRDM6, PRELP, PREX2, PROM1, PRUNE2, PSCA, PSD, PTCHD1, PTGDS, PTGFR, PTGIS, PTH1R, PTN, PTPRD, PVALB, PYGM, RAI2, RANBP3L, RASGRP2, RASL12, RBFOX3, RBM24, RBPMS2, RCAN2, REEP1, RERGL, RGL3, RGN, RGS11, RGS5, RHOU, RNF150, RPRM, RUNX1T1, RYR2, SAMD11, SBSPON, SCARA5, SCUBE2, SELE, SELP, SFRP1, SFRP4, SGCA, SGCD, SGK2, SGSM1, SH3GL2, SLC14A1, SLC1A7, SLC2A4, SLC30A2, SLC5A7, SLC9A2, SLC9A4, SLIT2, SLIT3, SMOC2, SMTNL2, SNAP91, SNX31, SOBP, SORBS1, SORBS2, SORCS1, SOX10, SPARCL1, SPINK1, SPON1, SRL, SSTR1, STUM, STXBP6, SYNM, SYNPO2, TAC3, TACR1, TACR2, TAGLN, TBX2, TBX5, TCEAL2, TCF21, TESC, TGFBR3, THBS4, THSD7A, TLE2, TMEM100, TMEM35A, TMPRSS2, TNNC1, TNS1, TNXB, TOX3, TRIM63, TSPAN8, UPK1A, UPK2, UPK3A, VEGFD, VIPR2, VSIG2, WFDC1, WSCD2, XPNPEP2, ZBTB16, ZNF423

Column: mmc3.xlsx-G3_Negative-Names_of_the_transcripts_with_Gi3_-0_015
Caption: Table S3
Genes (362): ACTN2, ADAM22, ADAMTS15, ADAMTSL3, ADD2, ADGRL3, AFF2, ANKS1B, APOOL, AR, ARHGAP11B, ARHGEF26, ASAH2B, ASXL2, ASXL3, ATE1, ATF2, AVPR1A, B4GALT6, BARD1, BCHE, BRCA2, BRIP1, BROX, BRWD3, BTBD8, BTC, C3orf70, CACNA2D1, CALB1, CAPN6, CARNMT1, CASP8AP2, CBX6, CCDC144A, CCDC186, CCNI, CCNT1, CDKL5, CDON, CEP85L, CEP97, CFAP126, CFAP20DC, CHRM3, CLGN, CLOCK, CLSPN, CNNM1, CNR1, CNTFR, CNTN1, CNTNAP2, COBL, COCH, COL19A1, CRACD, CRISPLD1, CSNK2A3, CSRNP3, CTTNBP2, CXXC4, DAAM1, DACH1, DCLK1, DDI2, DDX21, DENND2C, DHX33, DIRAS2, DMD, DNAJC6, DNER, DPP8, DPY19L3, DSG1, DTNA, DYNC1I1, DYNC2H1, EDA, EDIL3, EGFR, EIF3C, ELOVL4, EPC1, EPHA7, ERCC6L2, ERN1, ESRRG, ESYT3, ETV3, EXOC6B, FAM161B, FAM168A, FAM184A, FAM217B, FLG, FNIP2, FOXP2, FRRS1, GABRA3, GALNT13, GAS2L3, GLUD2, GMCL1, GNAL, GOLIM4, GPR156, GPR173, GPR37, GPR63, GRIP1, GTF2A1, GTF2H3, GTF2I, HACD2, HIP1, HIPK3, HOXD13, HSPA4L, HUNK, IGFBPL1, IGSF1, IGSF10, IGSF9B, IL6ST, ILDR2, IPMK, ITGA8, KBTBD7, KCNH8, KCNQ4, KIAA1958, KIF1A, KIF21A, KIF5A, KIRREL1, KLHDC10, KLHL11, KLHL13, KLHL23, KLHL8, KNL1, KRT1, LATS1, LCOR, LDLRAD3, LEPROT, LIFR, LIMS1, LMTK2, LONRF2, LRAT, LRP12, LRRIQ1, MACF1, MAGI3, MAN2A1, MAPK4, MAPK8, MAPT, MBNL3, MDN1, MED12L, MFHAS1, MGAT5, MPDZ, MYEF2, MYO9A, MYSM1, N4BP2, NAP1L2, NBEA, NBEAL1, NBPF10, NBPF14, NBPF15, NBPF9, NCOA2, NCR3LG1, NECTIN3, NEU3, NEXMIF, NFATC2, NFIC, NHLRC2, NLGN1, NR2C2, NTS, ONECUT2, P2RY1, PAFAH1B2, PALM2AKAP2, PARD3B, PCDH10, PCDH19, PCDH20, PCDH9, PCDHAC2, PCDHB11, PCDHB5, PCDHB8, PCDHGA1, PCDHGA2, PCDHGA5, PCDHGA6, PCDHGA9, PCDHGB1, PCDHGB2, PCDHGB3, PCDHGB4, PCDHGC4, PCLO, PCOLCE2, PCYT1B, PDE3A, PDPR, PDZD8, PEG10, PLAAT1, PLCB4, POMK, POPDC1, POU6F2, PPM1L, PPP2R2C, PPP4R2, PPTC7, PRAME, PRDM5, PRIMA1, PRKAA2, PRKAR2A, PRKG1, PRLR, PROX1, PRR11, PTPRG, PTPRZ1, PYGO1, RAB9B, RAD54L2, RALGAPA2, RAPGEF6, RASA2, RASEF, RASSF3, RAVER2, RBBP5, RBL1, REEP1, REL, REST, REV3L, RGP1, RGPD5, RGS7BP, RIF1, RIMKLA, RIMS2, RNF150, RNF168, RNF169, RNF182, ROCK2, ROR1, RPS6KA5, RPS6KA6, RRAGC, RSPRY1, SACK1G, SACS, SALL2, SBNO1, SCML2, SCN8A, SCUBE3, SEMA3D, SERINC5, SESN3, SHPRH, SKIC3, SLC16A7, SLC25A21, SLC25A40, SLC30A4, SLCO1A2, SLIT2, SLITRK5, SLX4IP, SMAD9, SOCS7, SOHLH2, SOSTDC1, SOX2, SPATA13, SPATA6, STAG1, STK33, STOX2, STRN, STT3B, STXBP5L, SYT1, TAF1L, TAF4B, TAOK1, TCAF1, TCP11L2, TENM1, TGFBRAP1, TMEFF1, TMEM108, TMEM150C, TMEM35A, TMEM74, TMSB15A, TOR1AIP2, TSTD2, TTBK2, TTLL7, TUB, TUBB2B, TXLNG, TXNDC16, TXNRD1, UBXN7, UGCG, UGT8, UHMK1, USP12, USP44, USP49, USP51, VASH2, WASF3, WDR17, WDR31, WNK3, ZBED3, ZBTB10, ZBTB26, ZC3HAV1L, ZDHHC20, ZFHX4, ZKSCAN8, ZNF281, ZNF354C, ZNF426, ZNF430, ZNF462, ZNF551, ZNF641, ZNF660, ZNF689, ZNF699, ZNF704, ZNF791, ZNF813, ZNF827, ZSCAN23, ZSWIM5
